Source: Rummagene, which extracts columns of genes from supplementary tables. Genes are given as human symbols even where the study used another organism, and not in the table's order.

Genes (523): ABCA5, ABCA8, ABLIM1, ACADVL, ACOX3, ACTC1, ADAM10, ADAMTS3, AHI1, AKAP12, AKR7A2, AKT2, ALDH7A1, ALDH9A1, ALKBH2, AMN1, ANGPTL4, ANKH, ANKRD17, ANXA2, AP3S2, APEH, APOE, ARCN1, ARF1, ARHGAP35, ARHGAP5, ARHGEF11, ARHGEF26, ARID1A, ARID2, ARID5B, ARL6IP4, ARMCX3, ARPC2, ARPC5L, ASAH1, ASPSCR1, ATAD5, ATF7IP, ATG12, ATG5, ATP10D, ATP1B3, ATP5F1B, ATP5MG, ATP6AP1, ATRAID, B3GNT2, B4GALT3, BAD, BAZ1B, BCAP31, BCAS2, BCHE, BCL9, BCLAF1, BIRC6, BRAF, BRD2, BTN3A3, BZW1, C1GALT1, CADPS, CALCOCO2, CAMK2D, CAMSAP2, CAP1, CAV1, CCNB1IP1, CCNL2, CCSER2, CCT3, CCT5, CCT7, CCT8, CD99L2, CDK20, CEP170, CERS2, CHD9, CHMP2A, CKLF, CLCN3, CLCN6, CLIP1, CMPK1, CNOT6L, CNOT7, COG3, COL1A2, COMMD7, COPA, COPG2, COPS7A, COQ8B, CPSF3, CRB1, CRELD2, CTNNBL1, CTSB, CTSD, CTSH, CTSK, CWC15, CYCS, CYP2U1, DAG1, DCP1A, DDX39B, DEGS1, DEK, DENND2B, DENND5A, DHDDS, DLGAP5, DMXL2, DNAAF9, DNAI3, DNPH1, DOCK7, DST, DTX2, DUSP11, DUX4, DVL1, ECHS1, EDNRA, EDNRB, EEF1AKMT2, EFTUD2, EGFR, EGR1, EHD2, EID1, EIF3H, EIF3K, EIF3M, EIF5B, ELOVL5, ENDOD1, ENOX2, EPHB3, ERGIC2, ERLIN2, ESD, ETV4, EXOSC10, F2RL2, FAM177A1, FAM78B, FASTKD1, FBXO7, FCGRT, FLAD1, FMOD, FNDC3A, FTH1, FTSJ3, FUBP1, GADD45GIP1, GAS2, GBF1, GEMIN8, GLI3, GLRB, GLS, GLYR1, GNAI1, GNAI2, GNAI3, GNB2, GOLGB1, GSK3B, GSTK1, H1-0, HAS2, HCFC1, HELZ, HEXIM2, HINT1, HLA-E, HLA-G, HMCN1, HNRNPA2B1, HNRNPC, HNRNPU, HNRNPUL2, HS1BP3, HSP90AA1, HSPD1, HUS1, IFI16, IFIT5, IFT140, IGFBP7, IL13RA1, IL13RA2, IL15, ILF3, IMPA1, ING3, INPP1, IPO4, IQCB1, IQGAP1, IQGAP2, IREB2, ITGB1BP1, KATNBL1, KDM1A, KIF13B, KLC4, KLHL18, LAMA4, LAMC1, LBR, LGALS3BP, LIN9, LPCAT1, LPL, LRPPRC, LRRC14, LRRC28, LRRC40, LRRC41, LTA4H, LUC7L, LUC7L3, LYST, MACF1, MAP2K3, MARCHF7, MATN2, MATR3, MCM4, MDM4, MDN1, MDP1, MED12, MEGF10, MET, METTL18, MIA3, MICOS10, MIIP, MKNK1, MOCS2, MOSPD1, MOXD1, MPDU1, MPLKIP, MRPL13, MRPL24, MRPL33, MRPL53, MRPS35, MRPS7, MRTFA, MTLN, MTMR3, MX2, MYH11, MYLK, MYO10, NAE1, NAP1L1, NAV1, NBDY, NCK2, NCOR1, NDUFB1, NDUFS2, NDUFS3, NDUFS4, NEGR1, NEU1, NF2, NFE2L2, NFIA, NFXL1, NHP2, NIPA2, NOAZFP, NOP58, NPM1, NSUN2, NSUN6, NT5C3A, NUP160, NUP205, NXN, OCIAD1, OLFM3, OSMR, OSTM1, OXR1, P3H2, P4HB, PAIP1, PALLD, PAMR1, PAPOLA, PARP10, PBDC1, PCDH1, PCNX3, PDCD11, PDCD5, PDE7B, PDIA4, PDIA6, PET117, PHAX, PHB1, PHF20, PI4KA, PIGK, PLCG1, PLEKHO1, PLRG1, PLXNB2, PMEL, PMF1, POGLUT2, POPDC3, POSTN, PPP1R15B, PPP4R1, PPWD1, PQBP1, PRAME, PRDX6, PRKCD, PRMT5, PRRC2C, PSMA1, PSMA6, PSMB6, PSMC4, PSME4, PTCD1, PTGIS, PTPRZ1, PTTG1IP, PUM1, PWP1, PYGL, R3HCC1, RAB27A, RACK1, RAE1, RAP1GAP, RASA2, RBFOX2, RBM5, RBM6, RC3H1, RCN2, RDH14, RECK, RELCH, REV1, RGS2, RHBDD2, RHEB, RHOA, RHOB, RNF114, RNF19A, RNMT, ROR1, RPF2, RPL10, RPL10A, RPL12, RPL23, RPL26, RPL4, RPL5, RPL7A, RPLP0, RPLP2, RPP40, RPS14, RPS7, RPS9, RTN3, RTN4IP1, RWDD1, RYK, SAAL1, SAP18, SARNP, SASH1, SAT1, SBNO1, SCD, SCOC, SEC24D, SEC63, SEMA3C, SENP5, SEPTIN2, SERINC1, SFSWAP, SGCE, SGK1, SH3BGR, SHROOM1, SIGIRR, SLC16A1, SLC25A24, SLC25A3, SLC25A5, SLC27A1, SLC29A1, SLC30A9, SLC35F1, SLC38A2, SLC44A2, SLC71A1, SLC9D1, SLFN5, SLITRK6, SMARCA1, SMARCA4, SMG7, SMPD4, SNRNP35, SNRPG, SNX3, SOCS6, SOX6, SPARC, SPIDR, SPPL2B, SRGAP1, SRP9, SRSF3, SSBP1, SSR2, ST3GAL6, STAU1, SUMF2, SYNCRIP, TAB2, TALDO1, TANC1, TBC1D14, TBCE, TCEAL9, TDRKH, TENM3, THOC1, TIMM17A, TIMM8B, TM2D1, TMEM131L, TMEM161B, TMEM53, TMEM69, TMX1, TOPBP1, TRABD, TRIM3, TRMT11, TRPT1, TSEN34, TSG101, TTC1, TTC17, TUBB, TUBB4A, TXNDC17, TXNIP, TXNL1, TXNRD1, TXNRD3, UBA3, UBB, UBN2, UBR2, UBR7, UEVLD, UFSP2, ULK2, UQCC2, UQCRB, USP2, USP9X, VANGL1, VPS35, VPS41, VWA8, WWC2, WWTR1, XPO5, YARS1, YIF1B, YLPM1, YY1AP1, ZBED6, ZBTB38, ZC3H13, ZC3H15, ZC3HC1, ZFP28, ZFP36L1, ZNF112, ZNF136, ZNF146, ZNF26, ZNF343, ZNF347, ZNF44, ZNF468, ZNF571, ZNF618, ZNF76, ZNF766, ZPR1, ZYX
Column: 13073_2023_1269_MOESM5_ESM.xlsx-Gene_524-GENE
Caption: the known BRAF V600E driver mutation present in the sample using RESA (Additional file **5**)  Additional file 5: Includes 1 table for melanoma data sets. The name of the table is: Table S1. 575 unique somatic SNVs of scRNA-seq of the melanoma detected by RESA, which mapped to 524 genes

Genes (72): ADAM10, ADAMTS3, AKT2, ALDH9A1, B3GNT2, B4GALT3, BCAS2, BRD2, CDK20, CERS2, CNOT7, COG3, COL1A2, COPA, CPSF3, CRB1, DCP1A, DLGAP5, DNAI3, DUSP11, EHD2, ENDOD1, ETV4, F2RL2, GAS2, GNAI3, HSPD1, HUS1, IFT140, IL13RA1, IL13RA2, INPP1, KIF13B, KLHL18, LBR, LTA4H, MARCHF7, MCM4, MRPL53, NDUFS3, NEGR1, NFIA, NSUN6, OLFM3, P3H2, P4HB, PBDC1, PDE7B, PHF20, PLCG1, POPDC3, POSTN, PRRC2C, PTGIS, REV1, RHEB, ROR1, RPL5, SOCS6, TDRKH, THOC1, TMEM53, TRABD, TRMT11, TXNRD1, UBR2, UFSP2, USP9X, ZBTB38, ZC3H13, ZNF26, ZNF76
Column: 13073_2023_1269_MOESM6_ESM.xlsx-T0-GENE
Caption: the mutational heterogeneity during drug response, we defined "stage-specific" somatic mutations as follows (Fig. **6**)  Additional file 6: Includes 1 table of the stage enrichment for melanoma data sets. The name of the table is: Table S1. P values of the Hypergeometric test for stage-specific somatic SNVs enrichment in each stage

Genes (75): ACADVL, ACTC1, ALDH7A1, ALKBH2, AP3S2, ARF1, BAZ1B, BCAP31, BIRC6, CAP1, CCSER2, CKLF, COMMD7, COQ8B, CRELD2, CYP2U1, DEGS1, DMXL2, DST, EIF3M, EXOSC10, F2RL2, FMOD, FNDC3A, FTSJ3, GADD45GIP1, GNAI2, GNB2, IGFBP7, LAMA4, MATN2, MOSPD1, MX2, NUP160, NUP205, PCDH1, PDIA6, PHF20, PIGK, PLCG1, PLXNB2, PPP1R15B, PPP4R1, PRAME, PRDX6, PTTG1IP, PWP1, RAB27A, RACK1, RBM5, RGS2, RPS14, RPS9, SASH1, SBNO1, SERINC1, SGCE, SLC25A5, SLC35F1, SLC9D1, SLITRK6, SPARC, SRP9, SSR2, STAU1, TMEM131L, TRPT1, UBB, WWC2, WWTR1, YLPM1, ZNF343, ZNF347, ZNF468, ZNF766
Column: 13073_2023_1269_MOESM6_ESM.xlsx-Phase_1-GENE

Genes (88): ABCA5, ABCA8, ABLIM1, AHI1, ANXA2, ARHGAP35, ARHGEF11, ARHGEF26, ARID1A, ATRAID, BAD, BCLAF1, CCT5, CTSD, CTSK, DENND2B, DENND5A, DOCK7, DST, ECHS1, EDNRB, EGFR, EIF3K, FCGRT, FLAD1, FTH1, GLI3, GNB2, H1-0, HCFC1, HINT1, HNRNPUL2, IQGAP2, ITGB1BP1, LPL, LRPPRC, LUC7L, LYST, MATR3, MTLN, MYH11, NBDY, NCOR1, NPM1, OCIAD1, PCDH1, PCNX3, PI4KA, PLEKHO1, PMEL, RAE1, RAP1GAP, RC3H1, RPL10A, RPL12, RPL7A, RPLP0, RPLP2, RYK, SAP18, SCD, SEC63, SEMA3C, SENP5, SEPTIN2, SFSWAP, SLC30A9, SLC44A2, SLC71A1, SMARCA4, SMPD4, SOX6, ST3GAL6, TAB2, TENM3, TM2D1, TMEM69, TRIM3, TUBB, TUBB4A, TXNDC17, UQCRB, USP2, VPS35, YARS1, ZBED6, ZNF618, ZYX
Column: 13073_2023_1269_MOESM6_ESM.xlsx-Phase_2-GENE

Genes (62): ACOX3, AKR7A2, ANGPTL4, ANKH, ARID2, ARL6IP4, ARPC2, ATRAID, BRAF, CADPS, CALCOCO2, CDK20, CNOT6L, CTSH, DDX39B, DEK, DHDDS, DNPH1, DUX4, DVL1, EFTUD2, EGR1, ELOVL5, ERLIN2, EXOSC10, HAS2, HLA-G, HNRNPC, IFT140, IMPA1, ING3, LIN9, LRRC28, MCM4, MDP1, MED12, MET, MICOS10, MRPL13, NDUFB1, PALLD, PDIA4, PHB1, PPWD1, PRRC2C, PSMA1, PSMC4, RASA2, RHOB, RPF2, RPL23, RPL4, RPL5, SAP18, SLC25A24, SMG7, SNRNP35, SRGAP1, TCEAL9, TSEN34, ZC3H13, ZFP36L1
Column: 13073_2023_1269_MOESM6_ESM.xlsx-Phase_3-GENE

Paper: PMC10726641
